Paper: PMC8646473
Source: Rummagene, which extracts columns of genes from supplementary tables. Genes are given as human symbols even where the study used another organism, and not in the table's order.

Column: ADMA-33-0-s001.xlsx-Sheet1-Supplementary_Table_S1-siRNA_Primers_list
Caption: Supporting Table 1  Click here for additional data file
Genes (28): LYPLA2, ZDHHC16, ZDHHC8, ZDHHC21, LYPLA1, ZDHHC24, ZDHHC11, ZDHHC13, ZDHHC22, ABHD17A, ZDHHC14, ZDHHC6, ZDHHC17, ZDHHC19, ZDHHC7, ZDHHC9, ZDHHC23, ABHD17C, ZDHHC1, ZDHHC4, ZDHHC18, ZDHHC2, ZDHHC20, ZDHHC5, ZDHHC12, ABHD17B, ZDHHC15, PPT1

Column: ADMA-33-0-s003.xlsx-Sheet1-Supplementary_Table_S2-qPCR_Primers_list
Caption: Supporting Table 2  Click here for additional data file
Genes (31): ZDHHC12, ABHD17C, LYPLA1, ZDHHC21, ZDHHC23, ZDHHC15, ZDHHC22, ZDHHC13, ZDHHC19, LYPLA2, ZDHHC14, ZDHHC18, IL6, ABHD17B, ZDHHC17, ZDHHC16, ZDHHC5, ABHD17A, ZDHHC4, ZDHHC1, ZDHHC9, ZDHHC6, GAPDH, ZDHHC24, PPT1, ZDHHC20, ZDHHC7, ZDHHC2, ZDHHC8, ACE2, ZDHHC11
